Paper: PMC5791882
Gene lists read by software from the paper's tables and supplementary files (Rummagene). Names were converted to human gene symbols, whatever the organism studied; row order is not kept.

Column: v1.xml-Table_1-Gene
Genes (18): NCOR1, KCNQ1, STUB1, IRS4, BTD, SMARCA1, OSGIN1, INSC, PTCHD1, AFDN, TERT, PPP3CA, TSC22D3, FAM135B, MTHFD1L, LIPA, GIGYF2, TBL1X
